Gene lists read by software from the paper's tables and supplementary files (Rummagene). Names were converted to human gene symbols, whatever the organism studied; row order is not kept.

Genes (6): H3C12, HOXA7, PHKG2, POU4F2, SHOX2, TLX3
Column: fgene-04-00271.nxml--Genes; fgene-04-00271.nxml--Gene
Caption: normalized to that of PPIA (Peptidylprolyl Isomerase A). Primer sequences are shown in Table **3**  Primer sequences for real-time RT-PCR in gene re-expression analysisHIST1H3JPOU4F2SHOX2PHKG2TLX3HOXA7

Paper: PMC3851831
